Paper: PMC9013654 (part 4 of 10)
Source: Rummagene, which extracts columns of genes from supplementary tables. Genes are given as human symbols even where the study used another organism, and not in the table's order.

Column: mmc5.xlsx-15-gene
Caption: Supplementary data 5Datasets of 47 major cell types identified
Genes (1348): AAK1, ABCA1, ABHD14B, ABHD5, ABI3, ABLIM1, ACAP1, ACAP2, ACP1, ACSL1, ACTB, ADA2, ADAP2, ADD3, ADGRE2, ADGRG1, ADISSP, AGFG1, AGPAT2, AGTRAP, AHR, AIF1, AIP, AKNA, AKR1A1, ALDH1A1, ALDH2, ALDH3B1, ALDOA, ALOX5, ANAPC11, ANAPC5, ANKRD12, ANKRD44, ANPEP, ANXA1, ANXA2, ANXA2R, ANXA5, ANXA6, AP1S2, AP2S1, APLP2, APMAP, APOBEC3A, APOBEC3G, AQP3, AQP9, ARAP2, ARF5, ARGLU1, ARHGAP15, ARHGAP25, ARHGEF1, ARHGEF3, ARHGEF40, ARID4B, ARID5A, ARID5B, ARIH2, ARL4C, ARPC1B, ARPC3, ARPC5, ARPC5L, ARRB2, ASAH1, ASAP1, ASGR1, ASGR2, ATF3, ATF7IP, ATF7IP2, ATG16L2, ATG3, ATM, ATOX1, ATP2A3, ATP2B1, ATP2B4, ATP5F1C, ATP5F1E, ATP5MC2, ATP5MF, ATP5MJ, ATP5PB, ATP5PD, ATP6AP2, ATP6V0B, ATP6V0C, ATP6V0D1, ATP6V0E1, ATP6V0E2, ATP6V1A, ATP6V1B2, ATP6V1F, ATP8A1, ATRX, BACH1, BACH2, BASP1, BBLN, BBX, BCAS2, BCKDK, BCL11B, BCL2A1, BCL3, BCL6, BDP1, BID, BIN1, BIN2, BIRC3, BLVRA, BLVRB, BNIP3L, BPTF, BRD2, BRI3, BST1, BST2, BTG1, BTN3A1, BTN3A2, BUB3, C11orf58, C12orf57, C12orf75, C19orf38, C1orf162, C1orf21, C5AR1, C9orf72, C9orf78, CALHM6, CALM1, CALM2, CALR, CAMK4, CAMKK2, CAND1, CAPG, CAPNS1, CAPZA2, CARD16, CARD19, CARS2, CASP1, CASP4, CASP8, CAT, CBLB, CCDC107, CCDC88A, CCDC88C, CCDC91, CCL3, CCL3L1, CCL4, CCL5, CCND2, CCND3, CCNG1, CCNH, CCNY, CCR1, CCR7, CCSER2, CCT3, CCT7, CD14, CD163, CD1D, CD2, CD247, CD27, CD28, CD300C, CD300E, CD300LF, CD302, CD320, CD33, CD36, CD3D, CD3E, CD3G, CD4, CD44, CD47, CD5, CD52, CD6, CD63, CD68, CD69, CD7, CD74, CD79B, CD83, CD86, CD8A, CD8B, CD93, CD96, CD99, CDA, CDC25B, CDC42EP3, CDC42SE1, CDC42SE2, CDK17, CDKN1A, CDKN1B, CEBPB, CEBPD, CELF2, CEMIP2, CENPC, CEP78, CFD, CFP, CHCHD10, CHD2, CHMP2A, CHP1, CHST12, CHST15, CIAO2A, CIMAP1B, CIRBP, CKAP4, CKLF, CLDND1, CLEC12A, CLEC2D, CLEC4A, CLEC4D, CLEC4E, CLEC7A, CLIC1, CLIC3, CLMN, CLTA, CMC1, CMTM7, CNIH1, CNIH4, CNN2, CNOT6L, CNPY3, CNST, COMT, COTL1, COX5A, COX5B, COX6B1, COX7B, COX8A, CPPED1, CPVL, CREB5, CREG1, CREM, CRIP1, CRISPLD2, CRTAP, CRY1, CSF2RA, CSF3R, CSNK2B, CST3, CST7, CSTA, CSTB, CTNNA1, CTSB, CTSD, CTSH, CTSS, CTSW, CTSZ, CX3CR1, CXCL16, CXCL8, CXCR4, CYBA, CYBB, CYFIP2, CYP1B1, CYP27A1, CYRIA, CYTH1, DCK, DDIT4, DDX21, DDX24, DDX5, DDX50, DDX6, DEF6, DENND10, DENND1C, DENND2D, DENND4C, DENND5A, DGKA, DHRS4, DIP2A, DMXL2, DNAJB1, DNAJB14, DNAJC9, DNMT1, DOCK10, DOK3, DPYSL2, DSTN, DUSP1, DUSP2, DUSP6, DYSF, EAF1, EEF1A1, EEF1B2, EEF1D, EEF1G, EEF2, EIF3D, EIF4A1, EIF4A2, EIF4B, EIF4E2, EIF4EBP1, EIF5A, ELOB, EMILIN2, EML4, EMP3, ENO1, ENTPD1, ENY2, EPB41, EPC1, ERAP2, ERCC5, EREG, ERP29, ESYT1, ETHE1, ETS1, ETS2, EVI2A, EVI2B, EVL, EWSR1, EZR, F13A1, F5, FAM107B, FAM120A, FBL, FBP1, FBXL5, FCAR, FCER1G, FCGR1A, FCGR2A, FCGR3A, FCGRT, FCMR, FCN1, FCRL6, FES, FFAR2, FGFBP2, FGL2, FGR, FKBP11, FKBP1A, FLT3LG, FMNL1, FNBP4, FOLR3, FOS, FOSB, FOXP1, FPR1, FTH1, FTL, FUCA2, FUS, FXYD6, FYN, G0S2, G3BP1, G3BP2, GAA, GAB2, GABARAP, GAPDH, GAS7, GASK1B, GATA3, GBP5, GCA, GCC2, GDI2, GIMAP7, GK, GK5, GLG1, GLIPR1, GLIPR2, GLRX, GLT1D1, GLUL, GM2A, GMFG, GNAI2, GNAQ, GNB2, GNG10, GNG2, GNG5, GNLY, GNS, GOLGA4, GPATCH8, GPBAR1, GPCPD1, GPR174, GPR65, GPRIN3, GPX4, GRAP2, GRB2, GRINA, GRK2, GRN, GSTO1, GSTP1, GTF3A, GTF3C1, GYG1, GYPC, GZMA, GZMB, GZMH, GZMK, GZMM, H1-4, H2AC19, H2AZ1, H3-3A, H4C3, HACD4, HADHA, HADHB, HBEGF, HCAR3, HCK, HDAC1, HDAC9, HEBP1, HERC1, HERPUD2, HEXB, HIF1A, HIGD2A, HINT1, HK3, HLA-A, HLA-B, HLA-C, HLA-DMA, HLA-DMB, HLA-DPB1, HLA-DQB1, HLA-DRA, HLA-DRB1, HLA-DRB5, HLA-E, HLA-F, HM13, HMGN1, HMGN4, HMOX1, HMOX2, HNMT, HNRNPA0, HNRNPA1, HNRNPA2B1, HNRNPDL, HNRNPR, HOPX, HPSE, HRH2, HSBP1, HSD17B11, HSP90AA1, HSP90AB1, HSPA8, HSPB1, HSPE1, ICAM1, IDH2, IER3, IFI30, IFI6, IFITM1, IFITM2, IFITM3, IFNGR1, IFNGR2, IGSF6, IKZF1, IKZF3, IL16, IL17RA, IL18, IL1B, IL1RN, IL2RB, IL2RG, IL32, IL7R, IMP3, IMPDH2, INPP4B, IQGAP1, IRAK3, IRF2BP2, IRS2, ISCA1, ISG20, ITGA4, ITGAL, ITGAM, ITGAX, ITGB1, ITGB2, ITGB7, ITK, ITM2A, ITM2B, IVNS1ABP, JAK1, JAK3, JAML, JPT1, JUN, JUND, KAT6B, KCNA3, KCNE3, KCTD12, KDELR1, KDM6B, KIAA0930, KIF2A, KLF10, KLF12, KLF2, KLF3, KLF4, KLF6, KLHDC2, KLRB1, KLRC3, KLRD1, KLRF1, KLRG1, KMT2A, KMT2E, KPNB1, KRR1, KYNU, LAIR2, LAMP2, LAMTOR1, LAMTOR2, LAMTOR4, LAP3, LAPTM4A, LAPTM5, LAT, LAT2, LBH, LCK, LDHB, LDLRAP1, LEF1, LEPROT, LEPROTL1, LGALS1, LGALS2, LGALS3, LGALS9, LILRA1, LILRA2, LILRA5, LILRA6, LILRB1, LILRB2, LILRB3, LIME1, LITAF, LMAN1, LNPEP, LRBA, LRMDA, LRP1, LRP10, LRPAP1, LRRC25, LRRFIP1, LRRK2, LSM14A, LSM6, LST1, LTA4H, LTB, LTB4R, LTBR, LUC7L3, LY6E, LY86, LY9, LY96, LYAR, LYN, LYST, LYZ, MACF1, MACROH2A1, MAD1L1, MAFB, MAGED2, MAL, MAP3K1, MAP3K20, MAP3K3, MAP4, MAP4K1, MAPRE2, MARCHF1, MARCKS, MAT2B, MATK, MAX, MBD2, MBNL1, MBOAT7, MBP, MCEMP1, MCL1, MCTP1, MCTP2, MED10, MEF2C, MEFV, MEGF9, METTL9, MFNG, MFSD1, MGAT1, MGAT4A, MGST1, MGST2, MGST3, MICOS10, MID1IP1, MIDN, MIF, MLLT3, MLLT6, MNDA, MPEG1, MPHOSPH8, MRFAP1L1, MRPL10, MS4A6A, MS4A7, MSRB1, MT-ATP6, MT-ATP8, MT-ND4, MT-ND4L, MT-ND5, MT-ND6, MT2A, MTARC1, MTERF4, MTFP1, MTG1, MTMR11, MTSS1, MX2, MXD1, MYADM, MYD88, MYH9, MYL12A, MYL6, MYO1F, MYOM2, MZT2A, NAAA, NADK, NAE1, NAGA, NAGK, NAIP, NAMPT, NAP1L4, NBPF14, NBPF26, NCF1, NCF2, NCF4, NCOR1, NCOR2, NCR3, NDFIP1, NDUFA1, NDUFA5, NDUFB1, NDUFB5, NELL2, NFAM1, NFATC2, NFATC3, NFIL3, NFKBIA, NFKBID, NFKBIZ, NGDN, NHERF1, NICOL1, NINJ1, NKG7, NLRC3, NLRP12, NLRP3, NOP10, NOP53, NOP58, NOSIP, NOTCH2, NPC2, NPL, NPM1, NQO2, NR3C1, NR4A2, NRG1, NRGN, NSD3, NT5C3A, NUCB2, NUCKS1, NUCLEOLIN, NUDT16, NUMB, NUP214, OAS1, OAZ1, OAZ2, OCIAD2, ODF2L, OFD1, OGA, OGFRL1, OGT, OPTN, ORMDL3, OSCAR, OSM, OXNAD1, P2RY13, P2RY8, PADI4, PAG1, PAK1, PARP1, PARP8, PARVG, PAXX, PBXIP1, PCBP1, PCED1B, PCM1, PCMT1, PCSK7, PDCD4, PDE3B, PDE4D, PDIA3, PEBP1, PECAM1, PELI1, PFKFB3, PGAM1, PGD, PGK1, PGLS, PGRMC1, PHACTR1, PHC3, PHF1, PHF3, PICALM, PID1, PIK3IP1, PIK3R1, PILRA, PIM1, PIM2, PIM3, PITHD1, PITPNC1, PKM, PLA2G7, PLAAT4, PLAC8, PLAUR, PLBD1, PLCG1, PLEC, PLEK, PLEKHA1, PLIN3, PLP2, PLPPR2, PLSCR1, PLXDC2, PLXNB2, PNISR, PNN, POLE4, POLR2L, POU2F2, PPBP, PPDPF, PPIA, PPIF, PPM1K, PPP1R12A, PPP1R2, PPP2R5C, PPP3CC, PPT1, PRAM1, PRCP, PRDM1, PRDX1, PRDX2, PRDX3, PRELID1, PRF1, PRKACA, PRKACB, PRKCH, PRKCQ, PRMT2, PRMT2IP, PROK2, PRP4K, PRPF38B, PRPF8, PRPS1, PRRC2C, PRSS23, PSAP, PSIP1, PSMA4, PSMA6, PSMA7, PSMB3, PTAFR, PTGER4, PTGES3, PTGS2, PTPN4, PTPN7, PTPRC, PTPRCAP, PTPRE, PWP1, PYCARD, PYGL, PYHIN1, QKI, QPCT, QSOX1, RAB11FIP1, RAB20, RAB24, RAB29, RAB31, RAB32, RAB37, RAB3D, RAB5IF, RABGAP1L, RAC1, RAC2, RAD21, RALGAPA1, RALY, RARA, RASA2, RASA3, RASAL3, RASGRP1, RASGRP2, RASGRP4, RASSF1, RASSF2, RASSF4, RASSF5, RBBP7, RBL2, RBM39, RBM47, RBMX, RBP7, RBPJ, RCAN3, RCC1, RCN2, REEP5, RELT, RESF1, RETN, RFTN1, RGS1, RGS10, RGS18, RGS19, RGS2, RHOA, RHOB, RHOC, RHOF, RHOG, RHOH, RHOQ, RILPL2, RIPOR2, RNASE2, RNASE6, RNASEK, RNASET2, RNF115, RNF125, RNF126, RNF130, RNF144B, RNF149, RNF181, RNF19A, RNF19B, RNF213, RNF7, RNH1, RNPEP, RNPS1, ROGDI, RORA, RPL10, RPL10A, RPL12, RPL13, RPL13A, RPL14, RPL17, RPL18, RPL18A, RPL19, RPL21, RPL23A, RPL24, RPL26, RPL27, RPL27A, RPL29, RPL3, RPL30, RPL32, RPL34, RPL35, RPL35A, RPL36, RPL36A, RPL37, RPL37A, RPL38, RPL4, RPL41, RPL5, RPL7A, RPL9, RPLP0, RPLP2, RPS12, RPS14, RPS15, RPS15A, RPS16, RPS18, RPS19, RPS2, RPS20, RPS21, RPS23, RPS25, RPS27, RPS27A, RPS28, RPS29, RPS3, RPS3A, RPS4X, RPS5, RPS6, RPS7, RPS8, RPSA, RRP12, RSBN1, RSF1, RSRP1, RSU1, RTN3, RTN4, RUNX3, RXRA, S100A10, S100A11, S100A12, S100A4, S100A6, S100A8, S100A9, S100Z, S1PR1, S1PR3, S1PR5, SAMD3, SAMHD1, SARAF, SAT1, SAT2, SATB1, SBDS, SCAF4, SCML4, SCPEP1, SDCBP, SDHA, SEC11A, SEC61B, SELENOM, SELL, SELPLG, SEMA4A, SEPTIN1, SEPTIN6, SEPTIN7, SEPTIN9, SERF2, SERP1, SERPINA1, SERPINB1, SF1, SF3A1, SF3A2, SF3B1, SFI1, SFXN1, SGK1, SH2B3, SH2D1A, SH2D2A, SH3BGRL, SH3BGRL3, SH3BP2, SH3BP5, SH3YL1, SHFL, SHISA5, SHTN1, SIGIRR, SIRPA, SIRPB1, SKAP1, SKAP2, SLA2, SLC11A1, SLC24A4, SLC25A37, SLC25A38, SLC25A5, SLC25A6, SLC2A3, SLC31A2, SLC38A1, SLC43A2, SLC44A2, SLC7A7, SLFN5, SMARCD3, SMCHD1, SMCO4, SMS, SNRK, SNRNP200, SNRPA1, SNRPB, SNRPD2, SNRPN, SNX10, SNX2, SNX27, SNX3, SOCS3, SOD1, SOD2, SOX4, SP100, SP140, SPG21, SPI1, SPN, SPOCK2, SPON2, SPSB3, SPTAN1, SPTBN1, SPTLC2, SPTSSA, SQOR, SRA1, SRGN, SRRT, SRSF10, SRSF11, SRSF2, SRSF7, SRSF8, ST13, ST3GAL1, STAT4, STK17A, STK38, STK4, STMN1, STMP1, STOM, STX10, STX11, STXBP2, SULF2, SULT1A1, SUMF2, SUN2, SVIP, SYK, SYNE1, SYNE2, SYNGR2, SYNRG, SYTL1, SYTL3, TAF15, TAF1D, TAF7, TALDO1, TAP1, TAPBP, TBC1D10C, TBCC, TBXAS1, TC2N, TCF7, TECR, TENT5C, TERF2IP, TES, TESC, TESPA1, TET2, TFDP2, TFEC, TGFBI, TGFBR3, THBS1, THEM4, THEMIS, THEMIS2, THRAP3, TIMM8B, TIMP1, TIMP2, TKT, TLE5, TLK1, TLR2, TLR4, TMBIM4, TMC6, TMC8, TMEM109, TMEM131L, TMEM14C, TMEM154, TMEM167A, TMEM170B, TMEM176A, TMEM176B, TMEM179B, TMEM205, TMEM219, TMEM243, TNF, TNFAIP2, TNFAIP3, TNFAIP8, TNFSF10, TNFSF13, TNFSF13B, TNIK, TNRC6B, TNRC6C, TOB1, TOM1, TOMM7, TPD52, TPI1, TPM4, TPP1, TPR, TPST2, TPT1, TRABD2A, TRAF3IP3, TRAPPC5, TRAT1, TREM1, TRIB1, TRIOBP, TRMT1, TSC22D3, TSEN34, TSEN54, TSPO, TSPYL1, TSPYL2, TSR2, TSTD1, TTC3, TTC38, TUBA1A, TUBA4A, TUT4, TXK, TXN, TXNDC17, TXNIP, TYMP, TYROBP, UBAC2, UBB, UBE2D1, UBE2E2, UBE2R2, UBL5, UBR4, UBXN11, UCP2, UHMK1, UPP1, UQCR10, UQCR11, UQCRC1, UQCRQ, USP11, USP3, USP36, UTRN, VAMP2, VAMP3, VAMP8, VCAN, VCL, VIM, VMA21, VMP1, VNN2, VOPP1, VPS37B, VPS51, VSIR, VSTM1, WARS1, WDR1, WDR83OS, WIPF1, WLS, WSB1, XRN1, XRN2, YBX3, YWHAB, YWHAQ, YWHAZ, ZAP70, ZBED11, ZBP1, ZBTB1, ZBTB20, ZBTB25, ZBTB38, ZC3HAV1, ZCCHC7, ZDHHC7, ZEB2, ZFAND5, ZFHX3, ZFP36, ZFP36L1, ZFP36L2, ZNF106, ZNF107, ZNF22, ZNF292, ZNF331, ZNF385A, ZNF428, ZNF430, ZNF467, ZNF800, ZNF91, ZRANB2, ZYX

Column: mmc5.xlsx-16-gene
Caption: Supplementary data 5Datasets of 47 major cell types identified
Genes (930): AAK1, ABI3, ABRACL, ACP5, ACTB, ACTG1, ACTN1, ACTN4, ADAM10, ADAM19, ADAM28, ADGRE5, ADGRG1, ADK, AFF3, AFTPH, AGTPBP1, AGTRAP, AHNAK, AIF1, AIM2, AKNA, ALDH2, ALDOA, ALOX5, ALOX5AP, ANXA1, ANXA2, ANXA5, AOAH, AP1B1, AP2S1, APLP2, APMAP, APOL6, AQP3, ARF1, ARF5, ARHGAP17, ARHGAP24, ARHGAP25, ARHGAP9, ARID5B, ARL4C, ARL6IP5, ARPC1B, ARPC2, ARPC5, ARRB2, ASAH1, ATP1A1, ATP1B3, ATP2B1, ATP2B4, ATP5MF, ATP5MJ, ATP5MK, ATP6AP2, ATP8A1, B2M, BACE2, BACH2, BANK1, BASP1, BCAS4, BCL11A, BCL11B, BCL7A, BHLHE40, BID, BIN2, BIRC3, BLK, BLNK, BLVRA, BLVRB, BNIP3L, BSG, BST2, BTG1, BTK, BTN3A2, C11orf21, C12orf57, C12orf75, C1orf162, C1orf21, C5AR1, CALHM6, CALM1, CALM3, CAMK1D, CAMK4, CANX, CAP1, CAPG, CAPN2, CAPZB, CARD16, CARD19, CASP1, CCDC50, CCDC69, CCL3, CCL4, CCL5, CCND3, CCNH, CD14, CD151, CD19, CD1C, CD2, CD22, CD24, CD244, CD247, CD28, CD300A, CD302, CD36, CD37, CD3D, CD3E, CD3G, CD4, CD40, CD44, CD46, CD5, CD52, CD6, CD63, CD68, CD7, CD72, CD74, CD79A, CD79B, CD82, CD83, CD8A, CD8B, CD96, CD99, CDC25B, CDC42EP3, CDCA7L, CDK14, CDKN1A, CEBPB, CEBPD, CELF2, CEP78, CFD, CFL1, CFP, CHCHD10, CHD3, CHD7, CHMP7, CHST12, CIAO2A, CIITA, CITED2, CKLF, CLASRP, CLEC12A, CLEC17A, CLEC2B, CLEC7A, CLIC3, CLMB, CMC1, CMTM3, CNPPD1, CNR2, COBLL1, COCH, COX7B, COX8A, COXFA4, CPNE5, CPPED1, CPQ, CPVL, CREG1, CRIP1, CRIP2, CRTAP, CRY1, CSF3R, CSGALNACT1, CST3, CST7, CSTA, CSTB, CTSA, CTSB, CTSC, CTSD, CTSH, CTSS, CTSW, CX3CR1, CXCR4, CXCR5, CXXC5, CYB561A3, CYTIP, DAD1, DAPP1, DBI, DDAH2, DDIT4, DENND10, DENND2D, DGKZ, DHRS7, DIAPH1, DIP2A, DNAJB1, DNAJB6, DNAJC1, DNAJC10, DNMT1, DOK2, DPYD, DRAM2, DRAP1, DSTN, DUS2, DUSP1, DUSP2, DUSP6, DYNC2I2, DYNLT1, EAF2, EBF1, EEF1B2, EEF1G, EEF2, EFHD2, EID1, ELOB, ELOVL5, ENO1, ERN1, ETS1, EVL, EZR, FBXL5, FCER1G, FCER2, FCGR2B, FCGR3A, FCGRT, FCHSD2, FCMR, FCN1, FCRL1, FCRL2, FCRL3, FCRL5, FCRL6, FCRLA, FERMT3, FGD2, FGFBP2, FGL2, FGR, FKBP11, FKBP1A, FKBP5, FLNA, FLT3LG, FOS, FOSL2, FOXN3, FOXP1, FPR1, FTH1, FTL, FXYD1, FYB1, FYN, G6PD, GABARAPL1, GADD45B, GAPDH, GAPT, GATA3, GBP2, GBP5, GGA2, GIMAP1, GIMAP2, GIMAP4, GIMAP6, GIMAP7, GK5, GLG1, GLIPR2, GLRX, GLUL, GMFG, GNAQ, GNB2, GNG2, GNG5, GNG7, GNLY, GOLGA7, GPR183, GPR65, GPRIN3, GRAP2, GRB2, GRN, GSTK1, GSTO1, GSTP1, GUCD1, GUK1, GYPC, GZMA, GZMB, GZMH, GZMK, GZMM, H1-4, H2AC19, H2AC6, H2AJ, H2AZ1, H3-3B, HACD4, HCST, HDAC9, HERPUD1, HHEX, HIP1R, HLA-A, HLA-C, HLA-DMA, HLA-DMB, HLA-DOA, HLA-DOB, HLA-DPA1, HLA-DPB1, HLA-DQA1, HLA-DQB1, HLA-DRA, HLA-DRB1, HLA-DRB5, HM13, HOPX, HSBP1, HSH2D, HSP90AA1, HSP90AB1, HSPA1A, HSPA5, HSPA8, HVCN1, ICAM2, ID2, IER2, IER3, IFI30, IFI6, IFITM1, IFITM2, IFITM3, IFNGR1, IFNGR2, IFT57, IGF2R, IGFBP7, IGSF6, IKZF3, IL17RA, IL2RB, IL2RG, IL32, IL6ST, IL7R, INPP4B, INSIG1, IQGAP2, IRAG2, IRF1, IRF8, ISCU, ISG20, ITGAL, ITGAM, ITGB2, ITK, ITM2A, ITM2B, ITM2C, ITSN2, IVNS1ABP, JAML, JCHAIN, JUNB, JUP, KCNAB2, KDM4B, KIAA0040, KIF2A, KLF3, KLF6, KLK1, KLRB1, KLRC3, KLRD1, KLRF1, KLRG1, KYNU, LAIR2, LAMTOR5, LAPTM5, LAT, LAT2, LCK, LCP1, LCP2, LDHA, LDHB, LDLRAP1, LEF1, LEPROT, LEPROTL1, LGALS1, LGALS2, LGALS3, LHPP, LILRA5, LILRB2, LIMD2, LIME1, LIMS1, LITAF, LMAN2, LMBRD1, LST1, LTB, LY86, LY9, LYAR, LYZ, M6PR, MACF1, MACROH2A1, MAFB, MAL, MAP3K1, MAP3K7CL, MAP4K1, MAP7D1, MAPK8IP3, MAPKAPK3, MARCHF1, MARCKS, MATK, MAX, MBD4, MBP, MCL1, MCM5, MEF2A, MEF2C, METRNL, METTL8, METTL9, MGAT1, MGAT4A, MICAL3, MIS18BP1, MLLT3, MNDA, MPP1, MRPL10, MS4A1, MS4A6A, MS4A7, MSN, MT-ND3, MT-ND4L, MT1X, MT2A, MTSS1, MXD1, MYADM, MYC, MYH9, MYL12A, MYL12B, MYL6, MYO1F, MYOM2, MZB1, NAMPT, NAPA, NBPF14, NCF1, NCF2, NCF4, NCOA3, NCOA4, NCOR2, NDFIP1, NDUFA12, NDUFA6, NDUFB2, NDUFB7, NDUFS5, NEK6, NELL2, NFATC3, NFKB2, NFKBIA, NFKBID, NFKBIZ, NHERF1, NIBAN1, NIBAN3, NINJ1, NKG7, NOP53, NOSIP, NRGN, NRROS, NT5C, NUAK2, NUCB1, NUCB2, OPTN, ORAI2, OSBPL10, OST4, OSTC, OTULINL, OXNAD1, P2RX5, P2RY10, P2RY8, P4HB, PAG1, PALM2AKAP2, PARP1, PARP15, PARP8, PAX5, PAXX, PCBP1, PDE3B, PDE4B, PDIA3, PDLIM1, PECAM1, PELI1, PFN1, PGAM1, PGD, PGK1, PHTF2, PIK3IP1, PIK3R1, PIK3R5, PIKFYVE, PILRA, PIM2, PIP4P1, PIP5K1B, PITPNC1, PKIG, PLAAT3, PLAAT4, PLAUR, PLBD1, PLCG2, PLD4, PLEK, PLEKHG1, PLK3, PLP2, PLPP5, PMAIP1, PNISR, PNOC, POLD4, POLR2L, POMP, POU2AF1, POU2F2, PPBP, PPIB, PPM1K, PPP1R14A, PPP2R5C, PPP3CA, PPT1, PRDM1, PRDM2, PRDM4, PRDX6, PRELID1, PRF1, PRKCB, PRKCH, PRKCQ, PRMT2, PRSS23, PSAP, PSMA1, PSMA6, PSMB10, PSME1, PSME2, PSTPIP1, PTGER2, PTGER4, PTMA, PTPN1, PTPN4, PTPN6, PTPN7, PTPRC, PTPRCAP, PTPRE, PWP1, PXK, PXN, PYHIN1, QRSL1, RAB27A, RAB30, RAB37, RAB5IF, RAC1, RACK1, RALGPS2, RAP1A, RAP1B, RAP1GAP2, RAP2B, RASA2, RASA3, RASGRP3, RASSF4, RASSF5, RB1, RBL2, RBMS1, RCAN3, RCSD1, REL, RELB, RGCC, RGS10, RHBDF2, RHOC, RHOH, RIC3, RIPOR1, RIPOR2, RNASET2, RNF11, RNF125, RNF130, RNF141, RNF149, RNF166, RNF213, RORA, RPL10A, RPL11, RPL12, RPL13, RPL13A, RPL18, RPL18A, RPL22L1, RPL23, RPL23A, RPL27A, RPL29, RPL36, RPL37, RPL37A, RPL39, RPL41, RPL8, RPL9, RPLP0, RPLP1, RPLP2, RPN1, RPS11, RPS16, RPS18, RPS2, RPS20, RPS21, RPS23, RPS27, RPS28, RPS29, RPS5, RPS6, RPS8, RPSA, RSU1, RTN3, RTN4, RUBCNL, RUNX3, S100A10, S100A11, S100A12, S100A4, S100A6, S100A8, S100A9, S1PR5, SAMD3, SAMHD1, SARAF, SATB1, SCIMP, SCP2, SDCBP, SEC11A, SEC61G, SEL1L3, SELENOW, SELPLG, SEMA4B, SEMA4D, SEPTIN9, SERF2, SERINC5, SERPINA1, SERPINB1, SERPINB6, SETBP1, SF1, SGK1, SH2D1A, SH2D2A, SH3BGRL3, SH3BP2, SH3BP5, SH3KBP1, SHMT2, SIGIRR, SIGLEC10, SINHCAF, SIPA1L3, SKAP1, SLA, SLA2, SLC11A1, SLC25A6, SLC2A1, SLC7A7, SLFN5, SMARCB1, SMC6, SMCHD1, SMDT1, SMIM14, SNRK, SNX2, SNX22, SNX29, SNX3, SOD2, SORL1, SP100, SP110, SP140, SPATA13, SPI1, SPIB, SPINT2, SPN, SPOCK2, SPON2, SRGN, SSPN, SSR4, ST6GAL1, STAP1, STAT1, STAT4, STING1, STK10, STK38, STMP1, STOM, STRBP, STX11, STX7, STXBP2, SULT1A1, SUN2, SUPT4H1, SURF4, SWAP70, SYK, SYNE1, SYNE2, SYNGR1, SYNGR2, SYPL1, SYTL3, SYVN1, TAF1D, TAGAP, TALDO1, TBC1D9, TBXAS1, TC2N, TCEA1, TCF4, TCF7, TECR, TESPA1, TFDP2, TFEB, TGFB1, TGFBI, TGFBR3, THEMIS, TIMP1, TLN1, TLR10, TMED8, TMEM123, TMEM154, TMEM156, TMEM176B, TMEM243, TMEM258, TMEM50A, TMEM59, TMEM71, TMSB10, TMSB4X, TMT1A, TNFAIP2, TNFAIP3, TNFRSF13B, TNFRSF13C, TNFRSF1A, TNFRSF1B, TNFSF13B, TNIK, TOB1, TOR3A, TP53INP1, TPD52, TPI1, TPM4, TPST2, TRA2B, TRABD2A, TRAF4, TRAF5, TRAT1, TSC22D3, TSEN54, TSPAN13, TSPAN14, TSPAN3, TSPAN32, TSPO, TTC38, TTN, TUBA1A, TXK, TXN, TXNIP, TYMP, TYROBP, UBE2F, UBE2I, UBE2J1, UBL5, UCP2, UPF2, UPP1, UQCR11, UQCRQ, USP6NL, UVRAG, VAMP5, VAMP8, VCAN, VCL, VDAC3, VIM, VMP1, VOPP1, VPREB3, VPS26B, VSIR, WARS1, WASHC4, WDFY4, WDR1, WIPF1, XBP1, YWHAQ, ZAP70, ZBTB20, ZCCHC7, ZEB2, ZFP36, ZFP36L1, ZFP36L2, ZNF107, ZNF296, ZNF581, ZNF821, ZYX

Column: mmc5.xlsx-17-gene
Caption: Supplementary data 5Datasets of 47 major cell types identified
Genes (1143): AAK1, ABHD14B, ABI3, ABLIM1, ABRACL, ACAA1, ACAP1, ACOT9, ACTB, ACTN1, ACTR2, ACTR3, ADA, ADA2, ADAM8, ADAP2, ADD3, ADGRE1, ADGRE2, ADGRE5, ADGRG1, ADISSP, AGTRAP, AIF1, AKNA, AKR1B1, ALDH3B1, ALDOA, ALOX5, ALOX5AP, AMPD2, ANKRD13D, ANXA2, ANXA2R, ANXA4, ANXA5, ANXA6, AP1M1, AP1S2, AP2A1, AP2S1, APH1B, APLP2, APMAP, APOBEC3A, APRT, AQP3, ARAP1, ARHGAP15, ARHGAP27, ARHGAP4, ARID5A, ARID5B, ARL4A, ARL4C, ARL6IP4, ARPC1B, ARPC2, ARPC3, ARPC5, ARRB1, ARRB2, ARRDC1, ASAH1, ATF3, ATF7IP2, ATG16L2, ATG3, ATM, ATOSB, ATP1B3, ATP2A3, ATP2B1, ATP2B4, ATP5F1B, ATP5F1C, ATP5MF, ATP5PB, ATP6AP2, ATP6V0B, ATP6V0C, ATP6V0D1, ATP6V0E2, ATP6V1B2, ATP8A1, BACH1, BACH2, BATF3, BAX, BBLN, BCL11B, BCL2A1, BID, BIN1, BLOC1S1, BLVRA, BRI3, BST2, BTG1, BTG2, BTG3, BTK, BTN3A2, C11orf21, C12orf57, C12orf75, C19orf38, C1QA, C1orf162, C1orf21, C3AR1, C5AR1, C9orf72, CACUL1, CALCOCO2, CALHM2, CALHM6, CALM1, CALM2, CALML4, CAMK1, CAMK4, CAMKK2, CAP1, CAPNS1, CAPZA1, CAPZA2, CAPZB, CARD16, CARD9, CASP1, CASP8, CAT, CBLB, CCDC88A, CCL4, CCL5, CCND2, CCND3, CCNG1, CCR7, CCSER2, CCT5, CD14, CD151, CD2, CD247, CD27, CD28, CD300A, CD300C, CD300E, CD300LF, CD302, CD320, CD33, CD3D, CD3E, CD3G, CD4, CD48, CD5, CD58, CD6, CD68, CD69, CD7, CD74, CD79B, CD82, CD83, CD86, CD8A, CD8B, CD96, CD99, CDA, CDC25B, CDC42, CDC42EP3, CDC42EP4, CDC42SE2, CDH23, CDK2AP1, CDKN1A, CDKN1C, CDKN2D, CEACAM3, CEBPB, CEP78, CFD, CFL1, CFP, CHCHD10, CHMP4B, CHP1, CHST12, CHST15, CIAO2A, CIMAP1B, CKB, CLCF1, CLEC12A, CLEC2D, CLEC4A, CLEC7A, CLIC1, CLIC3, CLTA, CMC1, CMTM6, CMTM7, CNIH4, CNPY3, COMMD6, COMMD9, CORO1A, CORO1B, COTL1, COX5A, COX5B, COX6A1, COX6B1, COX7B, COX8A, COXFA4, CPPED1, CPVL, CREM, CRTC3, CSF1R, CSK, CST3, CST7, CSTA, CSTB, CTBS, CTNNA1, CTSB, CTSC, CTSH, CTSL, CTSS, CTSW, CTSZ, CUTA, CUX1, CXCL16, CXCR4, CYBA, CYBB, CYC1, CYRIA, CYTH1, CYTH4, CYTIP, DAPK1, DBNL, DDIT4, DDX17, DDX21, DDX24, DDX6, DECR1, DEDD2, DELE1, DENND10, DENND2D, DENND3, DENND4C, DENND5A, DGKA, DIP2A, DMXL2, DNAJB1, DNASE1L1, DNASE2, DOCK2, DOCK5, DOCK8, DOK2, DOK3, DPEP2, DRAP1, DUSP1, DUSP2, DUSP6, EAF2, EEF1B2, EEF1D, EEF1G, EHBP1L1, EIF4A1, EIF4E2, EIF4EBP1, EIF6, ELOB, EMB, EMP3, ENO1, ENY2, EPB41, EPB41L3, EPN1, ERGIC1, ERICH1, ERP44, ETS1, ETS2, EVI2B, EVI5, EVL, FAM107B, FAM110A, FAM32A, FBP1, FCER1G, FCGR2A, FCGR2B, FCGR3A, FCGRT, FCMR, FCN1, FCRL6, FGD2, FGD4, FGFBP2, FGL2, FGR, FKBP11, FKBP1A, FLII, FLT3LG, FMNL1, FOXP1, FPR1, FTH1, FTL, FUCA2, FYN, GAA, GAB2, GABARAP, GADD45B, GATA3, GBP2, GCH1, GDI2, GIMAP7, GLIPR1, GLUL, GMFG, GMIP, GNAI2, GNB2, GNB4, GNG5, GNLY, GNS, GOLGA4, GPBAR1, GPI, GPR183, GPX4, GRAP2, GRB2, GRINA, GRK2, GRK3, GRN, GSTO1, GSTP1, GUSB, GYG1, GYPC, GZMA, GZMB, GZMH, GZMK, GZMM, H1-4, H2AC19, H2AC6, H2AZ1, H3-3A, H4C3, HCAR3, HCK, HCLS1, HCST, HEBP1, HES1, HES4, HHEX, HIGD2A, HINT1, HK1, HK3, HLA-A, HLA-DMA, HLA-DPA1, HLA-DPB1, HLA-DQA1, HLA-DQB1, HLA-DRA, HLA-DRB1, HLA-DRB5, HM13, HMGB1, HMGN1, HMGN2, HMOX1, HNRNPA1, HOPX, HRH2, HSBP1, HSP90B1, HSPA1A, HSPA1B, ICAM2, ICAM4, IDH3G, IER2, IER5, IFI30, IFI6, IFIT3, IFITM1, IFITM2, IFITM3, IFNGR2, IGSF6, IKZF3, IL10RA, IL10RB, IL27RA, IL2RB, IL2RG, IL32, IL3RA, IL4R, IL6ST, IL7R, IMPDH1, INPP4B, INSIG1, IRAK3, IRF5, IRF7, ISG15, ISG20, ITGAX, ITGB2, ITGB7, ITK, ITM2A, ITM2B, ITPK1, JAK1, JAML, JPT1, JUN, JUNB, KCNA3, KDM1B, KIAA0930, KIF2A, KLF11, KLF12, KLF3, KLF4, KLRB1, KLRC3, KLRD1, KLRF1, KLRG1, KRAS, KYNU, LAIR2, LAMTOR4, LAP3, LAPTM4A, LAPTM5, LAT, LBH, LCK, LCP1, LCP2, LDHB, LDLRAP1, LEF1, LEPROTL1, LGALS1, LGALS3, LGALS9, LILRA1, LILRA2, LILRA5, LILRA6, LILRB1, LILRB2, LILRB3, LILRB4, LIME1, LIPA, LITAF, LMO2, LPCAT2, LRBA, LRP1, LRRC25, LRRFIP1, LRRK2, LSM6, LSP1, LST1, LTA4H, LTAP1, LTB, LTBR, LY6E, LY9, LY96, LYAR, LYN, LYPD2, LYPLA1, LYST, LYZ, M6PR, MACROH2A1, MAFB, MAL, MAML2, MAN2B1, MANBA, MAP2K3, MAP3K1, MAP3K11, MAP4K1, MAPKAPK3, MAPRE2, MARCHF1, MARCKS, MARCKSL1, MATK, MBD2, MBP, MCOLN1, MCTP1, MCTP2, MEF2C, MGAT1, MGAT4A, MICAL1, MICOS10, MID1IP1, MIDN, MIF, MIIP, MIS18BP1, MLLT3, MLLT6, MLX, MOB1A, MPC1, MPEG1, MRFAP1L1, MRPS35, MS4A4A, MS4A7, MSN, MT-ND4L, MT2A, MTERF4, MTFP1, MTHFD2, MTMR11, MTMR14, MTPN, MTSS1, MVP, MX2, MXD3, MYD88, MYL12A, MYL6, MYO1F, MYO1G, MYOF, MYOM2, MZT2A, NAAA, NACA, NADK, NAGA, NAGK, NAMPT, NANS, NAP1L1, NAPRT, NBPF14, NBPF26, NCF1, NCF2, NCKAP1L, NCOR2, NCR3, NDUFB5, NDUFS7, NELL2, NEURL1, NFAM1, NFATC2, NFATC3, NFKBIZ, NIBAN1, NICOL1, NINJ1, NKG7, NLRC3, NME2, NOP10, NOP53, NOP58, NOSIP, NOTCH2, NPC2, NPL, NPM1, NR4A1, NR4A2, NRGN, NRROS, NSD3, NT5C3A, NUCB2, NUDT16, NUMB, OAS1, OAS3, OAZ1, OAZ2, OCIAD2, ODF2L, OFD1, OGA, OGFR, OPTN, ORMDL3, OST4, OXNAD1, P2RX1, P2RY13, P2RY8, P4HB, PABPC4, PAG1, PAK1, PAPSS2, PARP8, PARVG, PAXX, PBXIP1, PCBP1, PCBP2, PCED1B, PCGF5, PDCD6IP, PDE3B, PDE4B, PDE4D, PDK4, PDLIM5, PEBP1, PECAM1, PFKL, PFN1, PGAM1, PGD, PGK1, PGLS, PGRMC1, PHF1, PHF19, PHTF2, PIK3AP1, PIK3CG, PIK3IP1, PIK3R1, PILRA, PIM1, PIM2, PIM3, PLAAT3, PLAAT4, PLAGL2, PLAUR, PLCB2, PLCG1, PLD4, PLEC, PLEK, PLEKHA1, PLEKHO1, PLIN2, PLXDC2, PLXNB2, PLXNC1, PNISR, POLD4, POMP, POU2F2, PPBP, PPCDC, PPM1F, PPM1K, PPM1N, PPP1CA, PPP2R5C, PPP3CC, PPP4C, PPT1, PRAM1, PRCP, PRDM1, PRDX1, PRDX2, PRDX3, PRELID1, PRF1, PRKACA, PRKACB, PRKCH, PRKCQ, PRMT2, PRMT2IP, PRP4K, PRPF38B, PRR13, PRRC2B, PRSS23, PSAP, PSEN1, PSIP1, PSMA4, PSMA7, PSMB10, PSMB3, PSMB8, PSMB9, PSMD4, PSME2, PTGES3, PTGS1, PTP4A2, PTP4A3, PTPN22, PTPN4, PTPN6, PTPN7, PTPRCAP, PXN, PYCARD, PYHIN1, R3HDM4, RAB10, RAB24, RAB31, RAB32, RAB5C, RAB7A, RAB8A, RAC1, RALB, RARA, RASA2, RASGEF1B, RASGRP1, RASGRP4, RASSF1, RASSF2, RBBP8, RBL2, RBX1, RCAN3, REEP5, RELT, RENBP, RESF1, RGCC, RGS1, RGS10, RGS18, RGS19, RGS2, RHOA, RHOB, RHOC, RHOG, RHOH, RILPL2, RIN1, RIN3, RNASEK, RNASET2, RNF11, RNF115, RNF125, RNF13, RNF130, RNF135, RNF141, RNF144B, RNF149, RNH1, RNPEP, ROGDI, RORA, RP2, RPL10, RPL10A, RPL11, RPL12, RPL13, RPL13A, RPL14, RPL17, RPL18, RPL18A, RPL19, RPL21, RPL22, RPL23A, RPL24, RPL27, RPL27A, RPL28, RPL29, RPL3, RPL30, RPL31, RPL32, RPL34, RPL35, RPL35A, RPL36, RPL37, RPL37A, RPL38, RPL39, RPL4, RPL41, RPL5, RPL6, RPL7, RPL7A, RPL9, RPLP0, RPLP1, RPLP2, RPS10, RPS12, RPS13, RPS14, RPS15, RPS15A, RPS16, RPS18, RPS20, RPS21, RPS23, RPS25, RPS26, RPS27, RPS27A, RPS28, RPS29, RPS3, RPS3A, RPS4X, RPS4Y1, RPS5, RPS6, RPS6KA1, RPS7, RPS8, RPSA, RRAS, RTN4, RXRA, S100A10, S100A11, S100A12, S100A4, S100A6, S100A8, S100A9, S100Z, S1PR1, S1PR5, SAMD3, SAMHD1, SAMSN1, SARAF, SASH3, SAT1, SATB1, SBF2, SCARB2, SCIMP, SCML4, SCPEP1, SCRN1, SDCBP, SDHB, SEC11A, SEC14L1, SECTM1, SELL, SELPLG, SEMA4A, SEPTIN1, SEPTIN6, SEPTIN7, SEPTIN9, SERINC5, SERP1, SERPINA1, SFXN1, SH2B3, SH2D1A, SH2D2A, SH2D3C, SH3BGRL, SH3BP1, SH3BP2, SH3BP5, SH3YL1, SHKBP1, SIDT2, SIGLEC10, SIRPB1, SKAP1, SKAP2, SLA2, SLC11A1, SLC16A3, SLC1A5, SLC25A3, SLC25A38, SLC25A5, SLC25A6, SLC29A1, SLC2A3, SLC2A6, SLC31A2, SLC38A1, SLC43A2, SLC66A3, SLC7A7, SLC8A1, SLIRP, SMAP2, SMCHD1, SMCO4, SMPDL3A, SNAP29, SNN, SNRPD2, SNRPN, SNX10, SNX18, SNX2, SNX5, SNX9, SOD2, SORL1, SORT1, SOX4, SP140, SPG21, SPI1, SPN, SPOCK2, SPON2, SPTAN1, SPTBN1, SRPK2, SRSF7, SRSF8, STAT4, STK17A, STK4, STMN1, STX10, STX11, STX7, STXBP2, SULF2, SULT1A1, SUPT4H1, SVIP, SWAP70, SYK, SYNE1, SYNE2, SYNGR1, SYNGR2, SYTL3, TAF7, TAGLN2, TALDO1, TBC1D8, TBCB, TBXAS1, TC2N, TCF7, TCF7L2, TCIRG1, TENT5A, TENT5C, TESC, TESPA1, TFDP2, TGFBI, TGFBR3, THEM4, THEMIS, THEMIS2, TIMP1, TKT, TLE5, TLR2, TMA7, TMBIM4, TMC8, TMEM109, TMEM14C, TMEM176A, TMEM176B, TMEM179B, TMPO, TMSB4X, TMT1A, TMX4, TNF, TNFAIP2, TNFAIP3, TNFAIP8, TNFRSF1B, TNFRSF8, TNFSF10, TNFSF13, TNFSF13B, TNIK, TNNI2, TNRC6C, TOMM7, TPD52, TPI1, TPM3, TPM4, TPPP3, TPST2, TPT1, TRABD2A, TRAPPC5, TRAT1, TRIM8, TSC22D3, TSEN54, TSPAN14, TSPO, TSPYL2, TSTD1, TTC38, TTC39C, TTYH3, TUBA1A, TUBA1B, TUBB, TUT4, TXK, TXNDC17, TXNIP, TYMP, TYROBP, UBC, UBE2A, UBE2E2, UBE2J1, UBE2L6, UBE2R2, UBXN11, UNC119, UNC93B1, UQCRC1, VAMP2, VAMP3, VAMP5, VASP, VCAN, VDAC1, VDAC2, VIM, VMO1, VMP1, VPS29, VPS35, VSIR, WARS1, WAS, WASF2, WASHC4, WDR11, WIPF1, WSB1, XBP1, YBX1, YPEL2, YWHAQ, ZAP70, ZBP1, ZBTB38, ZBTB7A, ZDHHC1, ZEB2, ZFAND5, ZFP36, ZFP36L2, ZMIZ1, ZNF106, ZNF107, ZNF22, ZNF296, ZNF331, ZNF385A, ZNF428, ZNF703, ZNF706, ZRANB2, ZYX

Column: mmc5.xlsx-18-gene
Caption: Supplementary data 5Datasets of 47 major cell types identified
Genes (351): ACTB, ACTN1, AIF1, AKNA, ALDH2, ALDOA, ALOX5, ALOX5AP, ANXA2, AP1S2, AP2S1, APLP2, APOBEC3G, APP, ARL4C, ARPC1B, ARPC3, ASAH1, ATG2A, ATP2B4, ATP6V0B, B3GNT2, BACH1, BACH2, BCL2A1, BHLHE40, BIRC3, BLVRB, BNIP3L, BTG2, C12orf75, C19orf38, C1orf162, C1orf21, C5AR1, CALHM6, CALM1, CALM3, CAPG, CBLB, CCL3, CCL4, CCL5, CCR7, CD14, CD247, CD300A, CD302, CD36, CD37, CD3D, CD3E, CD3G, CD4, CD55, CD6, CD68, CD69, CD7, CD74, CD79B, CD83, CD8A, CD8B, CD96, CD99, CDKN1A, CFD, CFP, CHST12, CIMAP1B, CLEC12A, CLEC2D, CLEC7A, CMTM6, COL6A2, COTL1, CPPED1, CPVL, CREM, CRTAP, CSF3R, CST3, CST7, CSTA, CTSA, CTSB, CTSH, CTSS, CTSW, CTSZ, CXCR4, CYB561, CYBB, DDIT4, DUSP2, DUSP6, ERN1, EVI2B, FCER1G, FCGRT, FCN1, FGL2, FGR, FKBP11, FKBP1A, FOXP1, FPR1, FTH1, FTL, FYB1, FYN, GABARAP, GABARAPL1, GADD45B, GBP5, GCA, GDI2, GLUL, GNG2, GNG5, GNLY, GPR65, GPX4, GRINA, GRN, GSTO1, GZMA, GZMK, GZMM, H2AC6, H3-3A, HCK, HCST, HIF1A, HLA-A, HLA-B, HLA-C, HLA-DMA, HLA-DMB, HLA-DPA1, HLA-DQA1, HLA-DQB1, HLA-DRA, HLA-DRB1, HLA-DRB5, HLA-F, HOPX, HSP90AA1, HVCN1, IER2, IER3, IFI30, IFITM3, IFNGR2, IGFBP7, IGSF6, IL12RB2, IL18RAP, IL32, IL6ST, IL7R, ILK, IRF1, IRF8, ITGAX, ITGB1, JAKMIP1, JAML, JUN, KLRB1, KLRC1, KLRC3, KLRD1, KLRF1, KLRG1, KMT2E, LAG3, LAMTOR1, LAT2, LCK, LDHB, LEF1, LGALS1, LGALS2, LGALS3, LGALS9, LILRA5, LILRB1, LILRB2, LIMS1, LITAF, LST1, LTA4H, LTB, LY86, LYAR, LYN, LYST, LYZ, MACF1, MACROH2A1, MAFB, MAL, MAP3K1, MAP3K8, MARCHF1, MATK, MEF2C, MFSD1, MNDA, MPEG1, MPP1, MS4A6A, MS4A7, MTFP1, MYOM2, NAMPT, NAP1L1, NCF1, NCF2, NCF4, NCOA4, NCOR2, NCR3, NELL2, NFATC2, NFKBIA, NKG7, NOP10, NPC2, NR4A1, NR4A2, NRGN, NSG1, OAZ1, P2RY8, PABPC1, PARP8, PAXX, PBX4, PECAM1, PELI1, PGD, PGLS, PIK3R1, PILRA, PKM, PLAUR, PLBD1, PLP2, PMAIP1, POU2F2, PPBP, PPP1R15A, PPP2R5C, PPT1, PRDX3, PRF1, PSAP, PTGER4, PTPN18, PTPRCAP, PTPRE, PYCARD, RAB29, RAB31, RAC1, RCAN3, RGS10, RHOB, RILPL2, RNASET2, RNF125, RNF130, RORA, RPS27, RUNX3, S100A11, S100A12, S100A6, S100A8, S100A9, S1PR5, SAMD3, SAMHD1, SAMSN1, SAT1, SATB1, SCPEP1, SDCBP, SELENOK, SELL, SERP1, SERPINA1, SERPINB1, SGK1, SH2D1A, SH2D2A, SLC11A1, SLC25A37, SLC7A7, SNAP23, SNX2, SOD2, SPI1, SPINT2, SPOCK2, SRSF7, STAT4, STX11, STXBP2, SULT1A1, SYK, SYNE1, SYNE2, SYNGR2, SYTL2, SYTL3, TALDO1, TBXAS1, TC2N, TCF7, TENT5C, TERF2IP, TGFBI, TGFBR3, THEMIS2, TIMP1, TKT, TMEM176B, TMSB10, TNF, TNFAIP2, TNFAIP3, TNFSF13B, TSEN54, TSPO, TYMP, TYROBP, VCAN, VIM, VMP1, WARS1, YBX1, ZBTB16, ZC3H12A, ZFP36, ZFP36L1, ZFP36L2, ZNF683
